Paper: PMC5334184
Gene lists read by software from the paper's tables and supplementary files (Rummagene). Names were converted to human gene symbols, whatever the organism studied; row order is not kept.

Column: v1.xml-Table_2-Unnamed_0
Genes (13): PALB2, ATR, PTEN, BRCA2, ATM, NBN, BARD1, STK11, BRCA1, CHEK2, CDH1, CHEK1, TP53
